Gene lists read by software from the paper's tables and supplementary files (Rummagene). Names were converted to human gene symbols, whatever the organism studied; row order is not kept.

Genes (12): FAM13C, RFX7, CEP295, BICC1, OOEP, AFAP1L1, CCSAP, SECISBP2L, SMAD3, ANKRD30A, OR4K13, C10orf71
Column: v1.xml-Table_1-Gene

Paper: PMC4115811
